Paper: PMC9817993
Gene lists read by software from the paper's tables and supplementary files (Rummagene). Names were converted to human gene symbols, whatever the organism studied; row order is not kept.

Column: cancers-15-00067.nxml--Label
Caption: gene expression levels were elevated in patients with high Pim-2 expression levels (Figure 1B,C, **Table 2**)  Relative expression levels of genes related to glycometabolismPDHA1DLATCSOGDHDLSTDLDIDH2SDHBFHMDH2
Genes (10): CS DLAT DLD DLST FH IDH2 MDH2 OGDH PDHA1 SDHB
